Paper: PMC11484447
Source: Rummagene, which extracts columns of genes from supplementary tables. Genes are given as human symbols even where the study used another organism, and not in the table's order.

Column: fonc-14-1391349.nxml-Table_1-Gene
Genes (5): CSF1R FGFR3 NF1 ROS1 TP53
